Paper: PMC9461475
Gene lists read by software from the paper's tables and supplementary files (Rummagene). Names were converted to human gene symbols, whatever the organism studied; row order is not kept.

Column: 10.1182-2021014945_bloodbld2021014945-suppl2.xlsx-Table_S6-Unnamed_6; bloodBLD2021014945-suppl2.xlsx-Table_S6-Unnamed_6
Caption: Supplement File 2
Genes (1378): A4GALT AAK1 ABCB5 ABHD11 ABHD17B ABR ABRAXAS2 ABTB3 ACACB ACER3 ACOT12 ACSF3 ACSL3 ACTG1 ACTN1 ACVR1B ADAP1 ADAT3 ADD1 ADGRE2 ADGRE5 ADGRF3 ADGRL1 ADORA3 ADPRHL1 AFF1 AFF2 AFF3 AGAP4 AGAP6 AGGF1 AGO1 AGO4 AGPAT2 AHCTF1 AHNAK AICDA AK4 AK5 AKAP12 AKAP13 AKAP17A AKIRIN2 ALDH16A1 ALDH9A1 ALDOA ALG3 ALOX12 ALOX15 AMN AMPD3 AMZ2 ANKLE2 ANKRD28 ANKRD33B ANKRD36 ANKRD36B ANKRD36C ANKZF1 ANO7 ANXA4 ANXA5 AP5Z1 APLP2 APMAP APOBEC3F APOD APOL4 APOL6 APOO AQP1 ARHGAP15 ARHGAP31 ARHGEF18 ARHGEF7 ARID1B ARID3A ARID5B ARL6IP5 ARMCX4 ARPC2 ARRB2 ARRDC2 ASMT ASMTL ASPH ASPHD2 ASPRV1 ASTE1 ASXL1 ATAD2 ATAD3A ATAD3B ATE1 ATF4 ATF7 ATG13 ATL2 ATP1B1 ATP2B4 ATP5IF1 ATP5MC3 ATP6V0A2 ATP8B4 ATXN1 ATXN2L AVL9 AXDND1 B4GALT5 BAG4 BAG5 BANP BAZ2A BCAT1 BCL11B BCL2 BCORL1 BCR BLOC1S2 BLOC1S6 BLVRB BMP10 BPI BPTF BRAT1 BRD1 BRD4 BTBD2 BTD BTLA BUB1B C10orf105 C10orf143 C11orf21 C19orf84 C1GALT1 C1QTNF12 C1orf105 C20orf204 C21orf58 C2orf76 C9orf152 C9orf57 CA5B CAAP1 CACNG6 CAMK2G CAMKK1 CAMKK2 CAMP CAMTA1 CANT1 CAPG CAPN12 CARF CARS1 CASP14 CBX1 CBX4 CBX7 CCDC102A CCDC12 CCDC15 CCDC17 CCDC28B CCDC66 CCKBR CCM2 CCNA1 CCND2 CCNG1 CCNG2 CCNI CCNI2 CCR1 CCT6A CCZ1B CD163 CD164 CD200 CD247 CD27 CD300H CD300LB CD46 CD58 CD86 CD99 CDC123 CDC42SE2 CDCA4 CDK11A CDK11B CDK12 CDK17 CDK2AP1 CDKL2 CDKN1B CEACAM6 CEBPA CELF1 CELF2 CEP192 CEP63 CERS4 CERS6 CFD CHCHD10 CHD6 CHMP1A CHMP4B CHMP6 CHST12 CHST13 CHST15 CHST2 CIB2 CIB3 CISD3 CISH CLASP1 CLASRP CLDN3 CLEC4E CLEC7A CLP1 CLTC CMIP CNOT6 CNOT6L CNR2 CNST COIL COL23A1 COL4A1 COL9A3 COLGALT1 COLGALT2 COMMD5 COMMD8 COP1 COQ8A COX14 COX19 COX7A2L CPA1 CPA6 CPEB2 CPN1 CPNE2 CPOX CPT1A CREBZF CRELD1 CRISPLD2 CRLF2 CROCC CSF2RA CSGALNACT1 CSNK1G2 CST6 CSTA CSTF3 CTBP1 CTDP1 CTSC CTTNBP2NL CUX1 CWC15 CXCR4 CYB5D2 CYBA CYP17A1 CYTH1 CYTH3 D2HGDH DAAM1 DAAM2 DAGLB DAO DAP DBNDD1 DCAF12 DCBLD2 DCTN6 DDO DDX21 DDX27 DDX42 DDX50 DEF6 DEGS1 DEK DENND11 DENND3 DENND4A DEPTOR DESI1 DGCR2 DGKD DGKQ DGKZ DHRS7B DHRS9 DHX33 DIDO1 DIP2A DIPK2B DISC1 DLG1 DNAJB1 DNAJB6 DNMT3A DOCK11 DOCK2 DPH7 DPP8 DPY19L3 DRC10 DRG1 DSTYK DTD1 DTWD1 DTX2 DUS3L DUSP7 DUX4 DYNC1LI2 DYNC2I1 DYNLT5 E4F1 ECI1 ECRG4 EDN3 EEF1A1 EEF2K EFEMP2 EFTUD2 EHMT1 EIF2S2 EIF3A EIF3H EIF4G3 ELF1 ELL ELMO1 ELMO2 EMP3 ENO1 ENTPD1 ENTPD6 EP300 EPHX3 EPS8L1 EPS8L3 EPX ERAP1 ERG ESYT2 ETV6 EXD3 EXTL3 EYA3 F11R F13A1 FAH FAM107B FAM117A FAM120AOS FAM133B FAM156B FAM167A FAM178B FAM180B FAM187B FAM222B FAM234A FAM25C FANCB FAR2 FBLN7 FBRS FBRSL1 FBXL20 FBXL5 FBXO22 FBXO48 FBXW11 FBXW2 FCER1G FCGR1A FCGR3A FCHO1 FCHSD2 FCN1 FDFT1 FEM1B FGF22 FGFR1OP2 FGFRL1 FHL1 FLI1 FLT3 FMR1 FNBP1 FNDC3B FOCAD FOLR1 FOXJ1 FOXK1 FOXK2 FOXP1 FRMD4B FRY FUT7 FXYD4 FYB1 FZR1 GABPB2 GADD45B GALM GALNT2 GALNTL5 GANC GAPVD1 GAS7 GATAD2A GATAD2B GATB GBX2 GCNT1 GDF10 GEMIN6 GGA3 GGT5 GHRL GK GLUL GMDS GMEB2 GMFB GNA14 GNAL GNAQ GNB1 GNB5 GNG4 GNL3L GNPTAB GNS GOLGA8Q GOSR2 GPAM GPAT3 GPBAR1 GPD2 GPI GPN2 GPR107 GPR12 GPR160 GPR3 GPR35 GPX1 GRAMD4 GRB10 GRTP1 GSDMD GSE1 GSPT1 GTF2B GTPBP3 H1-7 H2AC16 H2BC5 H2BC9 H3C10 HAPSTR1 HASPIN HAUS3 HDAC8 HEATR5B HEG1 HEPHL1 HGF HHEX HIC2 HINT1 HIPK2 HIVEP3 HK2 HK3 HLCS HMBOX1 HMBS HMGB1 HMOX1 HNRNPA1L2 HNRNPC HNRNPUL1 HPCAL1 HPRT1 HRH2 HS6ST1 HSD11B2 HSD17B11 HSH2D HSP90AA1 HSPA4 HSPA5 HTRA4 HYKK ICMT IDI1 IER2 IFI16 IFIT2 IFNB1 IFNGR2 IFT88 IGFBP2 IKBIP IKZF1 IL10RA IL12A IL32 IL37 IMPA2 IMPACT ING2 ING5 INO80C INPP5A INPP5B INPP5E INSIG1 INSR INTS10 INTS8 INTS9 IP6K2 IQGAP1 IQSEC1 IREB2 IRF2BP2 IRF4 IRS2 ITGB2 ITGB3BP ITM2B ITPR2 IZUMO4 JADE2 JAK1 JARID2 JMJD1C JTB JUND KANK1 KANK2 KANSL1 KAT8 KCMF1 KCNJ1 KCNJ15 KCNN4 KCNQ1 KCNRG KCNS1 KCTD16 KCTD5 KDM2A KDM4B KDM4C KDM5B KHDRBS1 KICS2 KIF14 KIF5B KIF7 KIR2DS4 KIT KLC1 KLC4 KLF2 KLF7 KLF9 KLHL26 KMT2C KRTCAP3 KSR1 KTI12 KY KYNU LAMP1 LAP3 LAPTM5 LBH LCLAT1 LCP1 LEPROTL1 LGALS1 LGALS3 LGALS9C LGMN LHX9 LIG3 LIMS1 LIN7B LINGO3 LITAF LMNB1 LOXHD1 LPAR5 LPCAT3 LRCOL1 LRFN3 LRPAP1 LRRC14 LRRC37B LRRC4 LRRC8D LRRN1 LSM3 LTBP3 LY75-CD302 LYPD8 LYRM4 LYST LYZL4 MACF1 MACIR MACROH2A1 MAD1L1 MAEA MAF MAIP1 MALT1 MAN1A1 MANBA MANF MAP2K3 MAP3K3 MAP4 MAP4K4 MAP6D1 MAP7D3 MAPK13 MAPKBP1 MAPRE1 MATR3 MAVS MBP MCF2L2 MCM5 MDH1B MED11 MED13L MED15 MED30 MEGF6 MEGF9 MELK MEST METRNL METTL22 MGAT5 MIA3 MICAL2 MIDN MIS18BP1 MISP MLEC MLXIP MMAB MMP24OS MMS19 MNMIP1 MOB3A MON1B MORC3 MORN3 MPC2 MPG MPO MPP7 MRC2 MRPL33 MRPL53 MRPS10 MRPS16 MRTFA MS4A2 MSL2 MTF1 MTG1 MTHFD1 MTRF1 MTSS1 MVB12B MYCBP2 MYL10 MYLK4 MYO1F MYO1G MYO5C MYRFL NAA60 NAB2 NACA NACAD NANOS3 NANS NAP1L1 NAT9 NAXD NBDY NCAPG2 NCCRP1 NCF2 NCKIPSD NCOA3 NCOA7 NCR3LG1 NDEL1 NDUFAF1 NDUFB3 NDUFB9 NDUFC1 NDUFS5 NEDD9 NEK6 NETO2 NEUROD2 NFATC1 NFIC NFIL3 NFKBID NFXL1 NHERF2 NINJ2 NIPA2 NKD1 NLN NLRP3 NME6 NME7 NNMT NOP56 NOTCH2NLA NPC1 NPEPPS NPFFR1 NPIPA1 NPIPB13 NPRL3 NPTN NPTX2 NR1D1 NRBF2 NRROS NSD2 NSMAF NSUN5 NSUN6 NT5C3A NTNG2 NUDT16L1 NUP93 NUPR2 OASL OCRL ODAD3 OLFM2 OR10H4 OR10P1 OR52K2 OR8G1 ORAI1 ORAI2 ORAI3 OSBPL3 OSBPL5 OSCP1 OTUD5 OXR1 P2RX1 P2RX7 P2RY2 P2RY8 PABPN1 PACSIN2 PADI6 PAG1 PALM PALM2AKAP2 PAOX PAPOLA PAPSS1 PARL PARP10 PARP4 PBX3 PCBP3 PCGF3 PCGF5 PCMT1 PCNX1 PDCD6 PDE3B PDE4DIP PDE6B PDE7A PDGFA PDHB PDIA5 PDPR PDXK PEBP1 PEF1 PELI2 PFKFB3 PFKP PGAM5 PGAP6 PGBD2 PGGHG PGK1 PGP PHF21A PHF7 PHLDB3 PHLPP1 PHYKPL PI4KB PIAS4 PIGV PIK3C3 PIK3CB PIK3R1 PIK3R6 PINLYP PIP4K2A PITPNC1 PKIA PKM PLA2G2C PLA2G4D PLAAT2 PLAUR PLCG2 PLCXD1 PLEKHA2 PLEKHG6 PLXDC2 PLXNC1 PLXND1 PML PNN PNPLA2 PNRC1 POLH POLR1E POLR2J3 POMT1 POP5 POT1 POU5F1B PPA2 PPARG PPARGC1B PPCDC PPIAL4C PPIAL4G PPIAL4H PPP1R16B PPP2R2D PPP4R2 PPP4R3A PRDM2 PRDX3 PRF1 PRKAG2 PRKAR1A PRKCB PRKCZ PRKDC PRKN PRKX PRMT2 PROCA1 PROZ PRPH2 PRR14L PRR5L PRRC2C PSMA1 PSMA6 PSMA7 PSMB1 PSMC1 PSMD3 PSPC1 PSTPIP2 PTGER4 PTGES3L-AARSD1 PTGIR PTHLH PTK2B PTMA PTP4A2 PTPN18 PTPN9 PTPRA PTPRJ PTPRN2 PTRH2 PURB PXDN QSOX2 QTGAL RAB12 RAB1A RAB44 RAB6A RAB7A RAB7B RAB8A RABEP1 RABL2B RAC2 RAD52 RAD54L RAF1 RALBP1 RALGAPA2 RAP1A RAP2B RAPGEF1 RASA2 RASA3 RASGEF1A RASGRP3 RBM39 RBM47 RBM4B RCBTB1 RELL1 RER1 REV3L RFFL RFLNB RFPL4A RFPL4AL1 RFWD3 RFX2 RFX8 RFXAP RGCC RGMA RGPD4 RGS10 RGS3 RHBDF2 RHEX RHOB RILPL2 RIN3 RIPK1 RIPK2 RIPK4 RIPOR2 RLIG1 RMND5A RNF112 RNF113A RNF122 RNF130 RNF138 RNF144A RNF157 RNF167 RNF185 RNF213 RNF34 RNF41 RP1 RPL15 RPL37A RPL6 RPL9 RPP14 RPRD1B RPS15 RPS26 RPS6KA2 RPS6KB1 RPS6KC1 RPUSD3 RRAGC RRAS RRBP1 RREB1 RRM1 RRN3 RSL24D1 RTL3 RTL5 RUNX1 RUNX2 RUVBL1 RWDD2B RXFP2 S100A10 S100A9 S100B SAFB SAMHD1 SAMTOR SAP18 SAR1A SATB1 SAXO6 SCAMP1 SCAMP2 SCART1 SCCPDH SCHIP1 SCIMP SCML4 SCN8A SDE2 SDSL SELENOH SELENOO SEMA4B SEMA6B SENP2 SENP5 SENP8 SEPTIN5 SEPTIN9 SERBP1 SERPINA1 SERPINB1 SESN1 SETD9 SETX SFMBT2 SH2B2 SH2B3 SH3BP2 SH3KBP1 SHANK1 SIDT2 SIGLEC6 SIM1 SIN3A SLA SLC17A9 SLC19A2 SLC1A5 SLC20A1 SLC22A4 SLC25A19 SLC25A26 SLC25A29 SLC25A35 SLC25A6 SLC28A3 SLC2A1 SLC2A14 SLC2A9 SLC35E1 SLC39A10 SLC43A2 SLC43A3 SLC45A1 SLC46A2 SLC6A11 SLC7A10 SLC7A13 SLC7A8 SLC9A1 SLC9A8 SLC9D1 SLITRK6 SLK SLX4IP SMAD7 SMARCE1 SMC5 SMG9 SMIM12 SMU1 SMYD3 SNRNP35 SNRPF SNTB1 SNX18 SNX24 SNX9 SOCS3 SOD2 SORL1 SP100 SPACDR SPAG4 SPATA13 SPMIP3 SPN SPOP SPPL2B SPRY3 SPSB1 SPTBN1 SPTSSA SQOR SRP9 SSBP2 SSBP3 SSC5D SSPN SSR1 SSR2 SSUH2 ST3GAL1 ST3GAL4 ST3GAL5 ST8SIA2 STAG1 STAT1 STAT4 STAT5A STEEP1 STK17A STK17B STK26 STK38 STOML1 STX2 STX7 STXBP2 SUFU SURF6 SUSD1 SVOPL SYNE3 SYNGR2 TAGAP TALDO1 TANK TAOK3 TARP TASL TBC1D1 TBC1D13 TBC1D22A TBC1D24 TBC1D25 TBCCD1 TBK1 TBL1XR1 TC2N TCF3 TCF7 TCTN1 TECPR2 TEKTIP1 TENT2 TENT5C TET3 TEX101 TEX2 TEX44 TFAP2E TFB1M TFDP1 TFRC TG TGFB1 TGFBR1 TGFBRAP1 TGM5 TIAM1 TICAM1 TIMM13 TIMM44 TIMP4 TM2D3 TM4SF20 TM7SF3 TMCC3 TMEM11 TMEM128 TMEM169 TMEM17 TMEM181 TMEM222 TMEM229B TMEM240 TMEM242 TMEM255B TMEM260 TMEM272 TMEM39B TMEM45B TMEM52B TMEM87A TMEM87B TMEM8B TMEM91 TMIGD1 TMOD2 TMPRSS11D TMPRSS6 TMSB10 TMUB2 TNFAIP3 TNFAIP6 TNFAIP8 TNFRSF10D TNFRSF1B TNFSF10 TNFSF14 TNIP3 TNK2 TNRC18 TNRC6B TOB1 TONSL TOR1AIP2 TOR4A TP53BP2 TPCN1 TPD52L2 TPM3 TPSAB1 TPST2 TRAF3IP2 TRAF3IP3 TRAK1 TRAPPC10 TRAPPC8 TRERF1 TRH TRIB1 TRIM24 TRIM28 TRIM64B TRIM69 TRIP4 TRMT112 TSACC TSEN15 TSGA10 TSHZ1 TTC34 TTLL3 TTLL4 TTLL8 TUBGCP3 TUBGCP6 TUT7 TXK TXLNB TXN2 TXNRD1 TYK2 TYMP TYW1 UBAC1 UBAP1 UBAP2 UBASH3B UBE2D3 UBE2I UBE3C UBR1 UCK2 UGP2 UGT2B11 UGT2B28 UIMC1 UNC45A UNKL UPK3BL2 UPP2 UQCC5 UQCC6 USE1 USO1 USP20 USP25 USP3 USP31 USP34 UVSSA UXS1 VAPB VCAN VCF1 VGLL4 VHL VPS28 VPS29 VPS35L VPS53 WAS WASHC2C WBP1L WDFY1 WDR1 WDR33 WFIKKN1 WIPF1 WIPI2 WRAP53 WT1 WTAP XCR1 XKR8 XPO1 XPR1 XYLT1 YBX1 YIPF6 YWHAZ ZBTB16 ZBTB38 ZBTB6 ZBTB7A ZBTB7B ZC3HAV1 ZCCHC10 ZCCHC2 ZDHHC20 ZDHHC7 ZFHX3 ZFP36L1 ZFP36L2 ZFP64 ZKSCAN3 ZMYND11 ZMYND8 ZNF124 ZNF148 ZNF217 ZNF221 ZNF276 ZNF292 ZNF316 ZNF366 ZNF37A ZNF414 ZNF431 ZNF479 ZNF493 ZNF513 ZNF555 ZNF562 ZNF57 ZNF596 ZNF609 ZNF658 ZNF664-RFLNA ZNF675 ZNF69 ZNF750 ZNF763 ZNF77 ZNF787 ZNF839 ZNF852 ZSCAN21 ZSCAN30 ZSWIM7 ZXDC

Column: 10.1182-2021014945_bloodbld2021014945-suppl2.xlsx-Table_S9-Table_S9_Enrichment_of_binding_regions_for_master_transcription_factors_within_mutated_CREs; bloodBLD2021014945-suppl2.xlsx-Table_S9-Table_S9_Enrichment_of_binding_regions_for_master_transcription_factors_within_mutated_CREs
Caption: Supplement File 2
Genes (9): ETV6 GFI1 IRF1 KLF13 MEF2D MYB NFE2 RUNX1 SPI1

Column: 10.1182-2021014945_bloodbld2021014945-suppl2.xlsx-Table_S11-Unnamed_5; bloodBLD2021014945-suppl2.xlsx-Table_S11-Unnamed_5
Caption: Supplement File 2
Genes (36): ANKRD11 ANXA4 ARHGEF16 ARID3A C1GALT1 CD247 CHMP1A CHST15 CPEB4 D2HGDH DHRS7B EPX ETS1 FCN1 GPR35 GRAMD4 IGFBP2 IL9R IRS2 KMT2C MIDN NHERF2 PBRM1 PDGFA PLCG2 PRKCB RER1 S100B SAMHD1 SLC25A6 SPRN SREBF2 TUBGCP6 TYK2 USP34 WT1
